Paper: PMC6209207
Gene lists read by software from the paper's tables and supplementary files (Rummagene). Names were converted to human gene symbols, whatever the organism studied; row order is not kept.

Column: pone.0205680.s003.xlsx-C值-No; pone.0205680.s003.xlsx-C值-No_2; pone.0205680.s003.xlsx-B值及A值-No
Caption: 2-normalization-modified model.(XLSX)  Click here for additional data file
Genes (5): C2, C3, C4A, C5, C7

Column: pone.0205680.s002.xlsx-C值-No; pone.0205680.s002.xlsx-C值-No_2; pone.0205680.s002.xlsx-B值及A值-No
Caption: 1-normalization-origin model.(XLSX)  Click here for additional data file
Genes (8): C12orf57, C2, C3, C4A, C5, C7, C9, SUPT20H
